Paper: PMC11185845 (part 2 of 2)
Gene lists read by software from the paper's tables and supplementary files (Rummagene). Names were converted to human gene symbols, whatever the organism studied; row order is not kept.

Column: NIHMS1996282-supplement-Table_S4.xlsx-Sheet1-Unnamed_7
Genes (2438): RNF111, RRBP1, ARHGEF3, KDM3A, ATPSCKMT, PPP2R2A, G3BP2, SETD7, KPNA5, DNAJB11, FLAD1, BMP2K, KAT6B, YME1L1, SCGB2B2, GPATCH2L, ZBTB35, PSMB1, PCNX4, RSRP1, CEP135, CTNNA1, TARBP1, RALGAPB, CAPRIN1, PHF20L1, GPR156, ZNF766, TMEM43, FBN2, HSPA9, RICTOR, ZXDA, RBM43, ERP29, BBX, CFDP1, GNS, AFG2A, AREL1, ACOT11, VAV3, PLEK, GTSF1, YTHDF1, SHISAL2A, ZNF397, TMEM192, ADARB1, VCPIP1, CANX, MELK, MTAP, PPM1B, SMG7, HNRNPA2B1, MCTP1, WWOX, SF3A2, HPRT1, FTH1, PPIP5K2, ZMIZ1, NUP188, TMCC1, CD59, CEP97, ZZEF1, ERGIC2, MYCBP2, UBE2R2, CHST11, DNAJB6, ORC3, FAM168A, TMED2, ABCC4, LONRF3, LARP1, MBNL1, RUFY2, TGFBR1, SQSTM1, SCD, STIM1, RANBP2, NICN1, CIRBP, ST7, NAT10, DOP1A, SAMSN1, SKIDA1, LAMC3, GPR137B, USP45, DENND1A, GMCL1, SMYD3, TLK1, IQGAP1, KLC1, D2HGDH, TRAF3, MAST4, USP37, USP4, ZHX1, GYPC, USP25, H4C3, RAB3GAP1, ATP2B4, EIF5A2, CREBBP, ZNF678, USP16, BCL2L11, GTPBP10, VPS13B, TFEC, SMCHD1, PKD2, TRIM37, FOXP1, VHL, ITCH, LATS1, DOCK11, TNRC6C, PIP4K2A, PAPSS1, CTBS, COG5, SLTM, SS18, SAV1, TNRC6A, MFSD8, PABPC1, USP46, ARL6IP6, IMPDH1, MGAT4A, HERC4, EXOC6B, LDAF1, ERCC2, IPO9, SENP1, ARHGAP15, NCOR2, ZNF195, NPAS2, FNTA, ALMS1, RAPGEF1, DNAH14, PAQR7, EP300, MAP3K7, SPPL3, PCYOX1L, LINGO1, ZC3H4, ANTXR2, CUEDC1, DDOST, GLB1, ZHX2, ARHGDIB, LTAP1, NADK2, H3C3, PDK1, RABGAP1L, MAP3K20, CCNL1, USP3, CAPZA1, INTS9, GAN, ITGBL1, CCM2, ITSN2, CTSA, NKD2, MT-CYB, IGF2BP2, LAPTM4A, PHC2, CKAP2, HMGB2, CCNB1, PRKCB, PRSS21, SCAMP1, BTBD2, DGKD, LRCH1, L3HYPDH, NMNAT3, DAP3, LDLRAD3, ALDOA, UBN2, PPP2R5E, TMEM69, SCFD2, ZBTB10, DDX6, AP1G1, EMP3, ATL3, SRSF6, SART3, ABCC1, ELMO2, KIF24, IL17RA, EIF1B, UBE2H, ANP32B, FRYL, DENND6A, MT-ATP6, MT-ND2, ST3GAL3, GUCY1A1, PEX5, YPEL5, FOSL2, SUMF1, RAB18, EGLN1, CSK, XYLT1, ELK3, CEP152, NUP205, MSL2, TXNIP, CHMP1B, CSNK1G2, AAMDC, DLG1, SETDB2, MAGED2, NOP9, ABCB7, ZBTB33, GMPS, IL2RG, TSPAN15, RC3H2, USP32, NAA35, MGMT, ADGRA3, RPL15, CREBRF, UBXN1, PIGY, FARSA, RNF167, DSG2, SLC6A6, IMMP2L, TASP1, TRAPPC10, DNAJB1, ZBTB18, TNRC6B, CNOT1, RPL22, SETD5, CD81, NBR1, UTP18, RTCB, C1GALT1, PPP6R1, DNAJC21, PDS5A, GOLM1, NACC1, ING1, ARRB1, MBNL3, TBCD, PPID, IQGAP2, SERGEF, FASTKD3, TRIM59, CDC50A, SCAPER, MT-ND4L, TIMM23, MBP, WDTC1, DCUN1D4, BLOC1S5, OTUD3, NUS1, MSRB3, ZNF451, ARHGAP19, NUFIP2, LMO2, TNKS2, ARK2N, WIPF1, EMB, CWC27, ZNF236, CAPN7, GPHN, ZGRF1, TSHZ1, CMTM7, PPARGC1B, ZNF69, DDB1, FAM216A, GDI2, MAGED1, ZNF737, CNOT6, RNASEL, EPS15, AP2B1, KMT2C, RAB8B, HYCC2, MT-ND1, PWP1, GMPR2, LDAH, ZNF10, BCCIP, STK4, COG3, ST7L, TAF4, MAPKAPK5, SPAST, PXYLP1, CCNT1, QPRT, ACAD8, DAGLA, TRRAP, G2E3, IRF5, ASPNAT, TMEM267, TRAP1, CDK13, NUCKS1, SZRD1, SEC61A1, CMSS1, SMAD5, DOCK6, ARPC1A, RAB14, NDUFS4, NOA1, OSBPL11, ZNF45, DLG2, STAU1, DGLUCY, SPAG9, APH1A, ANKRD36B, GPR137, GPATCH8, SLC25A30, JMJD1C, MRPL17, TPK1, CD180, MTF2, BANK1, TRAPPC9, LUZP1, TUBA1A, DYNLT3, TMED8, THSD7A, ALS2, MT-ND5, CDKN1B, SIAH1, RPS6, PML, BCAT1, EIF4A2, WASHC5, CALR, HDLBP, INO80D, TRAK1, SLC20A1, FLNA, FAM222B, FADS1, CCT3, TFRC, CCNY, SLC30A9, ZNF710, ENOPH1, FEM1C, RPS6KA2, GCSH, ACAP2, ZCCHC7, SIN3B, RUNX1T1, CAPZB, DLG5, PRMT2, TICRR, SCMH1, SLC2A13, PSTK, HECTD1, KIF13B, LY6E, NCLN, RFFL, HNRNPUL1, SRBD1, PTER, H4C13, MED23, LPP, TNK2, SMAD4, EIF3A, SMIM24, CCNG2, ETNK1, RARS1, EIF4EBP2, GSPT1, WDFY3, TSEN15, HDAC8, DCAF6, C5orf22, TRMT13, VKORC1L1, COMMD1, PTCD2, ATP6V0D1, FTSJ1, ELOVL6, WASHC4, CCSER1, MTHFD1L, CHCHD3, INTS6, SPRYD7, PAM, ARSD, MTSS1, DFFA, SSBP3, ETV6, PHLPP1, GRK4, PRKCA, SPECC1, TIGD6, ALPK3, TMX4, PAK2, HIP1R, PLOD2, RPRD1B, BAG2, SCAF11, ORC2, PREP, ATP2C1, IPMK, SP1, MORC3, TMEM170B, H4C8, SEL1L, RGS10, RTL8C, PNPLA2, POLDIP3, DDX60, PRDX6, GRK2, TBKBP1, MRPS21, USP15, TYW1B, PRDM2, RPS6KA3, ELF1, SATB1, BEND4, ZNF141, PDE3B, GOLPH3L, RPS24, NPEPPS, FAM120B, APLF, APPL1, GLMN, ALDH5A1, CSNK2A1, CASP8, GMDS, UQCRC1, CRADD, PCBP2, PLAGL1, SPIN4, RFC4, GAREM1, SESN3, TOGARAM1, MSI2, PSEN1, TBL1XR1, ADSS2, GDI1, CSE1L, NLK, METAP1D, SHANK3, DCP1A, TXK, NR2C2, RPL18, SBNO1, SPART, NUP107, DCTN4, ORAI3, CASP3, CCDC148, HMGCR, FBRSL1, AAGAB, PCYT1A, ARMH1, NFXL1, INO80, ANXA6, LSP1, TLE4, PICALM, SLC23A2, TPP1, CHD1, MGA, NAAA, WDFY2, EFCAB11, CCT6A, CPEB3, RSBN1, SPRYD3, XPO7, RYBP, INTS11, TNFSF13B, ZNHIT6, AGPAT5, RASA1, KMT5A, GRK3, KIT, ZFP91, GALNT7, RBM12, VCL, PPP1R15B, SOAT1, CDADC1, ZKSCAN1, XRCC4, RASA2, IDH2, ZFYVE16, CTSS, HMGXB4, MLLT6, ZNF736, RCOR1, KLF12, CDCA7, NPIPB8, TUBA1B, BMS1, TET2, PPP1CC, COG2, KCTD3, ZFR, HSP90AB1, OPA1, ARRDC3, SEC22C, KCNQ5, MRPS35, XPR1, RBM14, MEIS2, GIT2, ITPR2, ATOSA, CRAMP1, MED12L, TNKS, SUCLA2, RAB28, DROSHA, RCN2, ZBTB40, ZFP36L2, NCAPG, RASAL2, STXBP5, GOT2, RBM25, GRINA, GTF3C6, NSUN4, FBXW7, G3BP1, APBB1IP, TAGAP, CORO1A, TRAM1, CPNE2, TRIM28, ZDHHC2, AEBP2, WNK1, MAST2, PTPRM, RSRC1, STK26, LRMDA, NCK1, NOCT, ZNRF2, POLR1A, SDF4, DAB2, PYGB, EXOC6, IMMT, NDUFA7, KLF6, CDYL2, HERC1, PDAP1, DCAF5, PARP8, PDHX, TTC7B, DNAAF9, NR3C1, ZNF439, H4C9, KATNAL2, STX7, FAM117B, FMNL2, FOS, MSRA, TRAPPC8, SLC10A7, RHOG, PRKRIP1, WDHD1, ARAF, VPS37A, ADM, SKAP2, HIBADH, RBM33, SMARCB1, PIK3C2A, NBAS, ATMIN, COP1, PAFAH1B2, HPS5, MINDY2, NETO2, CDC42SE2, GATA4, ZFP36, STK32C, IREB2, PRDX3, IPO7, CLCN3, PIK3AP1, UBXN2A, DDX55, TMEM101, ERI3, CCNG1, PLXNB2, SCAP, TOP2A, SPATS2, U2SURP, CLSTN1, DIMT1, CNOT4, DIP2A, AVL9, RAD1, FNDC3A, ZBTB25, AKNA, CEP43, ANKRD36, CD200, RPN2, SH3KBP1, GNAS, RBM12B, UBE2E3, PPAT, GANAB, UNC45A, UBA3, PPP1R12B, HK2, VPS13C, HCN2, RUVBL1, AP1B1, CTH, RPL14, LUC7L3, KCTD20, KDM4A, PHACTR2, ZNF106, MBD5, RAB6B, AKAP11, STARD3, NAF1, UTP25, MICAL3, REPS1, DDX42, TBX19, MSMO1, NOAZFP, SMAD3, FHIP2A, EPHX1, EIF4G3, NPM1, FAM107B, LRRC58, RNF214, ANAPC1, DOCK8, HS2ST1, RNF216, ZNF530, SINHCAF, NEDD1, PGK1, ASAP1, GALNT2, ATP11A, PKNOX1, RAPGEF2, RAB3GAP2, EXOC1, USP9X, SREBF2, ACVR1B, PKN2, TRIM25, RAB6A, TMED7, ZNF331, BRD4, BLTP1, ZNF564, ADNP, TXNRD1, HNRNPD, EPDR1, DCAF7, LNPEP, FOXN3, LARS1, ULK4, HELLS, SSH2, TDRD3, SEC62, MAP4, LIMD1, ZNF850, LARP4B, GDPD5, DDX31, ARL15, STK32B, TRIR, SIK1, ZDHHC11, ROBO1, DDX5, CERS6, KANSL1L, XRN1, EEF2K, OSBP, ST3GAL5, NIF3L1, SIRT7, RNGTT, PRMT6, USP13, PTK2B, SMAP2, NARF, OXCT1, RBPJ, TRA2B, ACAD9, AKAP9, AFF4, BANP, IQCB1, PRMT9, TP53BP1, TRIP12, EXOSC7, TEAD4, DSCAML1, ARID4B, PSMA3, DNAJA1, SYNRG, USP24, PLIN2, SLC7A1, GALNT15, CDK19, ADARB2, IGFBP7, ICA1, RANBP10, ZNF609, EHMT1, USP33, MAP2K1, TEF, PLEKHN1, INPP5D, UBAP2, CDK14, RHEB, DMTF1, CD46, USP47, METTL15, PIGU, ORMDL1, TMOD3, XPOT, RUNX1, PARD3, DVL1, PGAP3, TOMM40, NPAS3, ZNF44, CLPTM1, DTX3L, TMEM248, SH3RF3, PLEKHB2, SLC16A3, NDUFS2, RNF130, FAN1, LMBR1, TMEM175, POLG, DARS1, POLQ, NIPA2, FARS2, PLCG2, GGA2, DDX17, GNAQ, SDCCAG8, SLC35A3, OLA1, CORO1C, NMT1, F11R, HNRNPR, MTR, ATXN7, PHF21A, DDX21, ACBD3, NDUFB6, MDN1, PPP1R12A, VWA8, YTHDC2, CENPQ, TOR1AIP1, MCFD2, PPP6R3, COX5B, METAP1, FBXW11, ZFYVE28, SYNGR1, UBR4, PDZD8, KIAA0319L, RABGGTB, BAG3, PPIB, PSMB3, DPY19L2, GFOD1, VTI1A, HIBCH, HIVEP1, NCK2, C2CD2, TBC1D5, GPT2, RAD51C, TOR1A, CBX1, COL4A5, PRELID2, SLC35F5, ABL2, ATAD2, CEP192, CACNB4, CLYBL, SMARCD2, VPS50, CMIP, PTPRC, SORL1, PDSS2, PHF14, CDC42, WT1, AGO2, USP6NL, AK2, FARSB, AMPD2, FTO, SCFD1, SNTB1, NRIP1, SYNCRIP, DENND10, YARS1, QTMAN, FAM53B, JARID2, ACAA1, SPTY2D1, MALT1, PPP1R8, TMEM127, ZFAND5, ANKRD17, ROCK1, GALNT3, FAF1, TGFBR2, AFF1, URB1, PEX14, STRN3, PDE8A, ZC3H11A, ST8SIA4, ZNF576, NASP, SDCBP, CDKN2C, RSPRY1, ZNF638, SMARCC1, IDE, GOLGA4, CEP170, MICU1, IP6K1, POLR2B, CPD, UTP15, PAICS, TEX10, STEAP1B, PSPC1, LIMK2, PSAT1, MDH2, FBXL5, PPM1D, MARK3, RAD21, FLI1, TMEM254, INSR, CREB3L2, IKZF5, NPAT, TRMT6, ARID4A, B3GNT5, BTK, PKP4, XRCC2, RAB8A, XPO5, FBXW8, LNPK, SNX2, NFKB1, KMT2A, GBE1, RBM4, ZNF608, IKBKE, HAPSTR1, COIL, AGO3, ZNF804A, DDX1, VPS41, CHP1, DDX10, POLG2, SMPD4, NKRF, RALGPS2, USP48, MECP2, CRLF3, DEXI, NCBP3, SMAD6, SLC25A23, RPS3, RNF38, SOD2, USP31, MEF2C, MT-CO3, THOC2, CCDC126, ZNF473, NIPBL, P2RX7, SAP130, CXXC5, NR6A1, ADAM17, MAN2A2, FOCAD, SRP68, SCARB1, PRPF19, HSPA8, SIPA1L1, KLHDC10, ZC3H6, PPP2CB, REEP3, ZNF782, PDZD11, RPS6KA5, PSME4, MRPS30, USP38, ARHGAP21, OXSR1, NINL, MRTFB, RFX2, CSDE1, TET1, RPL6, GNG2, DEK, NUP88, SLC39A11, TCF7L1, KLF3, HPS1, FBXL20, SKIL, ANKRD50, EBLN2, DIP2B, TSPAN5, RPL4, FAM234A, ARMCX1, TM9SF4, COPG1, SRPK1, ICE1, HDAC4, MTF1, ABI1, RSAD1, FCHSD2, RPLP1, SRCAP, ME3, DYNC1I2, PHKA2, FOXP2, TOPBP1, KANK1, MT-ND3, OGA, EFR3A, PHACTR4, CRLS1, MED13L, KBTBD2, UBAP1L, CCSAP, SLC9B2, SCYL2, FASN, TMEM9B, GLS, ANKFY1, KIF2A, PIAS1, ZCCHC8, SLC25A44, BCKDHB, NARS1, ZNF184, CREB5, RSRC2, TRPC4AP, PACC1, SENP7, BRCC3, SH3BGRL, HSCB, ACBD6, CD44, GATAD2B, SRGAP2, ZBTB4, SYPL1, TESC, CIP2A, RTF1, PHF3, PUM3, ATP6V0E1, ZNF675, KIAA1958, ARK2C, PARVG, TMEM38B, PEAK1, UBE3C, QKI, FXR1, S100A11, TSEN54, SHB, GALNT1, BAZ2A, ARHGAP35, EEFSEC, CLNS1A, SNRNP70, USPL1, ZNF714, IRAK3, CDKN2AIP, TAF1, SCAF4, ZNF121, ZNF430, SPON2, ITGA5, THUMPD3, SLC15A4, RSU1, OSBPL1A, POLD1, CBFA2T2, FBXO3, FNIP1, FYCO1, CHD9, ELMO1, OTULIN, SLC7A6, PATL2, IL1RAPL2, TTC28, APOBR, EML4, ARL6IP1, TMEM183A, LMCD1, ELK4, RASGEF1B, MAPKAP1, PIGK, SOCS3, ALDOC, TBC1D1, ZSCAN22, SAMTOR, METTL21A, ACACB, EPC2, TBCCD1, PARP1, RABEP1, ITPK1, WDFY4, C2CD3, TP53INP1, KICS2, DCAKD, MEAF6, CHERP, SUZ12, STK39, PXK, HSD17B11, STT3B, BRAF, APPBP2, RNF220, HSF2, SV2A, ANKRD13C, TMEM117, PGD, ZNF25, COX10, SESTD1, ACLY, DISC1, FNBP1L, EXOC4, FAM162A, UNC119B, HMBOX1, ATF7, ATRN, URI1, EEA1, INPP5B, LONRF1, PRKRA, DCAF16, SRFBP1, FNDC3B, NUDT21, GUF1, ZNF644, ARIH2, CTCF, ANKLE2, YLPM1, MIEF1, TANC2, DPY19L4, STIM2, RNF139, PDE1C, RFX7, ADAM9, FANCD2, NPR2, EID1, PLAU, MSN, IDH3G, CPXM1, BLTP2, AIG1, KAT6A, FOXO3, NAE1, EZH2, ZNF740, RHOA, PAFAH2, EEIG2, PTPN4, PPP2CA, HES1, MEX3A, PTPRG, ZNF148, ZNF717, PRKAB1, DSTN, PRKAG2, SLC38A2, FUT4, PIK3CA, RRN3, ANKRD12, CDC14A, TCF7L2, BLCAP, TMEM263, CLTCL1, ZNF407, ACTG1, ZNF706, FBXO28, CCT4, NOLC1, CBFB, SF3B2, STIMATE, RER1, IARS1, NFYC, KLF9, FKBP8, DDX3X, KIF3C, ETV3, BRWD3, PCNX1, NCOA5, ROCK2, KNTC1, ESYT2, CYTH1, MINAR1, DENND5A, FER, XPO1, ZFTRAF1, UNC13D, CD69, TMEM45A, RIPOR2, PPP3R1, APC, EMC7, ITGA4, NANP, TMEM50B, AMBRA1, MNAT1, ST3GAL1, CHD6, REST, ANKRD13A, HSDL1, SNRK, GPR155, KAT2B, IRGM, HMG20A, ARPP19, MLLT10, RFWD3, TCP1, WDR3, CEP104, DYRK1A, STK35, CNOT8, PHC3, ZNF280B, BAIAP2, RNF141, CNOT9, TSEN2, MTM1, RNF217, PCM1, PPWD1, PUS10, BOLA3, PLAGL2, SLC9A9, IGF1R, PLEKHA8, TES, MAP3K1, RHBDD1, PES1, ACSM3, IMMP1L, APP, PTGR2, PRTN3, MFNG, MEF2A, NDUFB9, EIF2B1, LRIF1, BTBD7, TMEM121B, TRERF1, VPS29, FNBP1, NUMA1, FGGY, SOS1, NCR3LG1, RIF1, PTPRK, RPTOR, WDR37, SF3B3, ASPM, PUM2, RNF44, TTC17, UBE2Q1, LRRC37B, RPS23, ERI1, MKI67, BAALC, OTULINL, ASPH, SLC11A2, PARD6G, CLASP2, TUBGCP4, PLXND1, BRWD1, ZNF700, SETD2, RAD18, MAPK8, EIF4A1, OPA3, ENOSF1, VCF1, PTGES3, ENSA, CPSF2, PCLAF, RABEP2, PLCL2, RBM6, PRDM10, MCPH1, S100PBP, PTPN18, MARF1, OSBPL8, N4BP1, EHBP1, LMBRD1, CCDC137, PHLPP2, PAF1, NEMP1, KIAA1549, ERLEC1, CA5B, PPFIBP2, ASXL2, PSMD5, ZNF92, ULK3, PGM2L1, EPB41L2, ZRANB1, CNOT2, ATP6V1C1, MED27, KDM5B, SYNE3, CTIF, TSPOAP1, AFTPH, ADCY9, DDHD1, POM121, HELZ, SHOC2, SLC25A13, RCC1, PPP3CA, KPNB1, MAP3K8, CHIC2, GATAD2A, ACTR2, ZNF830, RNASET2, ACSS2, SSX2IP, ST6GALNAC6, CTPS2, RTN4, MT-ND4, HNRNPA1L2, RAP1GDS1, PSMD6, RBM39, MTMR3, METTL18, DYM, RBM10, TTC3, COLGALT1, PDSS1, WDR70, ERLIN1, GAPDH, SKI, UNC13B, AMD1, GXYLT1, SCAMP2, MAGI1, NNT, ZNF362, USP34, TFDP2, ARID2, EP400, RTL8A, TBC1D23, TRIM24, RFC1, SPOPL, TUSC2, TAOK3, ARHGAP17, SELENOI, ZFYVE9, KPNA1, NCAPG2, VGLL4, SLC25A37, NOC3L, STXBP3, TCAF1, NFIX, KMT2D, SIPA1L3, PRPF8, ATP13A3, MACROD1, LRPPRC, OCRL, ANKRD26, NAMPT, MFN1, BTBD8, AK1, ZNF616, CALM1, MAPK1, DDI2, TBX4, TCERG1, SLC8A1, VTA1, RCC2, SLCO3A1, SUCLG2, KIF11, ZNF143, LACTB, ACTN1, SUSD6, TEDC1, IFIH1, SLC2A1, ASF1B, NCOA1, ARHGAP32, CBX2, ACACA, BTRC, PHF6, RPL8, ERG, TRIQK, MXI1, ADPGK, NEMF, CCDC138, KDM5C, GPI, NGLY1, ZNF800, TDP1, EVI5, LIN9, ADD1, RAB21, RPS27, TNRC18, DUSP22, CCNI, SEC16A, SFT2D1, LRBA, MYLIP, CDK6, ICE2, PLEKHA2, SCML2, MPV17L2, SLC25A16, HNRNPM, USP12, PDE1B, NEDD4, ATPAF1, ARHGAP12, SLCO4A1, TM2D1, RO60, TMEM181, LCP2, TUT4, SCLT1, CENPP, SLC9A7, NSMCE2, LARP4, TTC39C, ZNF217, BICRAL, NSRP1, TP53BP2, ST6GALNAC3, IK, LRRC59, PPIA, HSPD1, CD96, RAB11FIP4, NUP50, RPL10, TMTC4, ATF7IP, MLEC, NUP214, KDM4B, SMC1A, DSC2, OSBPL9, FIRRM, SNRPD3, PPP1R2, DNAJB14, MYB, EXOSC3, PTDSS1, NDC1, ZNF280D, SOCS6, NADSYN1, LPCAT2, SLC39A8, UBE3A, SMARCA2, CNNM3, GTF3C2, ANKS1A, CBX5, VPS13D, ORC5, ZNF281, ZFAT, BHLHE40, EPB41, MLYCD, LRRC8C, LCLAT1, CCDC47, BAZ1A, TASOR2, MED4, PNN, HNRNPL, ERC1, ARHGAP1, SLC15A2, RAB27A, ZFAND3, TMC8, MRPL37, PPFIBP1, UBTD2, SLC9A1, EEIG1, MAU2, TMTC2, MSL1, MIER3, FCGRT, RPL28, PHACTR1, SCYL3, ADK, RAB2A, CSTF2T, C9orf40, STIL, SIPA1, STX6, NOL4L, TENT4A, VAPB, ATG7, SLC9A8, KLHL24, POLR1C, IWS1, TRIM4, P4HA1, ANO10, ABI2, IMPDH2, PLK4, OCIAD1, SKP1, PSAP, AGAP5, PPIL1, CHD1L, ZNF793, SLC25A36, KMT2E, EIF5B, TSC22D1, INTS14, SLCO5A1, WSB1, MLH1, MGAT5, ZDHHC3, CENPC, DNM1L, PCGF5, AGPAT3, CDC37, CDK16, XPO6, KCNAB2, SUGT1, GTPBP2, ZMYM2, GUCD1, TCF12, BCAP29, IKBKB, FHIT, ACTB, RCSD1, PRKX, MYO19, NAA15, SUCO, CFLAR, RRAGD, RAB1A, SLC4A7, PCMTD1, BABAM2, ARHGEF7, VEZT, RBBP4, MRPL13, SACK1D, PI4KA, TYSND1, CPNE3, RNF149, RNPEP, SKA2, MED1, KCNIP1, NCOA2, CIITA, EPRS1, SLC25A3, IFI16, CMTR1, OR2L13, RERE, RPRD2, FKBP15, TENT5A, MT-CO2, GSK3B, PHTF2, RBCK1, DEF6, SFT2D2, SCAF8, DNAJA2, PTBP3, LBH, WIPF3, RNF4, SIDT1, LIN7A, FASTKD1, SERPINB6, MBD4, CAMK1D, SELENOH, SET, SENP6, B2M, RNF135, R3HDM2, DHX9, GPBP1, PLEKHA7, PHYKPL, TFG, CNKSR3, TUG1, AKT2, TMEM250, FASTKD5, ELOVL5, BMPR2, PRDM13, JADE1, UBASH3B, CLTA, ANO6, TRIM71, EDEM3, IGBP1, PLD1, PGRMC2, SEMA4D, ATRX, WDPCP, ZBTB16, MOB1A, COCH, MAML1, MRPS17, SLC71A2, SND1, SRSF11, SIM2, GINM1, RNF13, PIR, SLC20A2, SHC3, DIAPH2, METTL8, TUBB4B, GRHL1, LARS2, CPSF4, TTK, SUGP1, UVRAG, FANCI, BPTF, DNAJC13, FAM120A, GPD2, ERO1B, BTBD3, TNFAIP8, NEU3, KCTD21, C1RL, NSD2, ZBTB34, CLEC16A, ANKRD28, PNISR, APBA1, CUL5, RCOR3, FAM135A, NFIC, CREBZF, COMMD3, MIDN, ZNF680, KIAA0232, RUFY3, SACM1L, ZNF83, PPP6R2, HNRNPA3, GALNT11, SRP72, CDV3, SIRT1, TUBGCP3, SDHD, S100Z, LRRK1, TRIM45, SON, POLA1, AAAS, MTOR, CALM2, SDHAF2, RNF125, FBXO42, SMC4, DEDD, YTHDF3, TDRD7, CAB39, LRRC8D, EFHD2, CELSR3, CNN2, NFATC2IP, ZSWIM3, TMF1, UTP3, FLII, SLC35D1, SPATA2, NKTR, WDR33, TARS2, COL27A1, TTC7A, PTPRA, BCL2, C5orf24, ZNF507, TBC1D32, ZNRF3, KHDRBS1, RBFOX1, SPATA13, COPZ1, ZHX3, MAPK14, LARP1B, CUX1, RPS29, ANKS6, GGT7, CNEP1R1, MLXIP, STAT6, FBXW4, TBX21, ZMAT1, APOL6, PTEN, KIF21A, SAR1B, TOX, TARDBP, MBD6, ELF2, NAP1L4, SDHAF3, MPC1, TMEM182, CLTC, MTRR, LYPLAL1, MRPS2, MIER2, C1orf74, PHF2, GNB4, ACSL1, SMURF2, GPR107, ZNF395, FAM13B, CYB5R4, NFAT5, ANKRD52, CUL4B, PSMF1, CBX4, ACTL6A, ARPC5, UTP4, EEF1AKMT2, QTGAL, NAP1L1, RAB9B, CEP83, CTBP2, ITPR1, CISD2, BRD1, LCOR, RALGAPA2, MT-CO1, H4C6, SGO1, ZBTB20, RREB1, PXN, TOB1, ATR, PYGL, TBC1D22A, PRPF3, VEZF1, SMG6, PHF8, SLC26A3, GTF2IRD1, TAOK1, PNKD, DIAPH3, XK, PTK2, FAM117A, ATG10, ZNF3, NUBPL, LDLR, MAT2A, ARL6IP5, ZNF207, SPCS3, HDAC1, ELAVL1, EMSY, COPB1, ENTREP2, RFC3, TBCEL, ELOB, FOSB, ZNF664, CLEC2B, NEK7, RHOT1, MEX3C, SHPRH, MANBA, JAZF1, CCND3, DAGLB, ARID1B, ZNF655, VRK3, MEGF6, FRS2, MIS18BP1, MID1, TAGLN2, GNPTAB, PGM2, ZNF142, ARMH3, USP39, PUM1, MOB1B, CPSF6, BAZ2B, SRRM2, PLCB1, GTF2F1, GTF2I, SGCB, BCLAF1, MPO, SREK1, TTBK2, DYRK2, CTDSPL2, SOCS5, ATXN1, SULT1A1, USP36, ANKRD36C, DTL, TGOLN2, FAM53C, TPRA1, ZNF248, RRM2, EMC1, CNIH4, DEAF1, SUPT6H, PIK3CD, PPIF, PACSIN2, UBE2E2, ETFA, JADE2, FANCL, NT5DC1, NEDD9, LYST, TMEM44, MRPL14, STK33, MON2, DENND1B, CYRIB, CUL4A, NDUFAF6, SLC5A3, NABP1, MDFIC, DHRS1, GOLGB1, MACF1, ACP6, SERPINB1, IPO4, CDKL1, SPOP, RBM38, FADS2, AK3, OAT, PDCD4, ALCAM, BOD1, MBTD1, CCNJ, MED21, WASF1, SIL1, CLIP1, PSMC2, ZSCAN30, SEC31B, TRAPPC4, ARL8B, VPS4B, JAK2, TMEM18, EMILIN2, TENT2, MLLT3, ATXN10, YWHAB, STAU2, HUWE1, SCAI, RIOK2, SLC35G1, DDX41, GM2A, UQCRC2, YBX1, ARMC8, CMAS, RPS27A, PCCB, SECISBP2L, ZBTB44, MKRN1, ARHGAP26, MMP14, INPP5A, SSBP1, PRRC2B, SEC14L1, DECR1, SNX5, DHRS3, NUMB, MACROH2A1, RANBP1, CELF1, CLN6, MKLN1, MTURN, SEC23B, CELF2, C6orf62, TCTN3, RMP64, PPM1L, EBAG9, HSD17B12, STAMBPL1, CPT1A, MAP3K3, ME2, ATP5F1B, MBD2, BMPR1A, EFCAB14, UBE2D3, EVC, RTTN, UBE2W, LRP4, DCAF10, AQR, ZNF496, PHKG2, CNNM4, GTF3C4, TRAPPC13, CYBRD1, SETX, PABPC1L, SGMS1, PPA1, SFPQ, BCAS3, HMGXB3, DUT, CCDC171, RC3H1, PARP14, LRRC8B, CUL1, BAG4, ZNRF1, AKNAD1, ASH1L, AHCTF1, UBE2G1, JUP, PPA2, ZNF107, KLHL15, HNRNPH3, MACROD2, PRKACA, ITPRID1, RUNX2, NRBP1, ZCCHC9, STAMBP, PIBF1, EYA3, DCTN1, RNF19A, PITHD1, CEMIP2, ZBTB43, SLK, SEC24B, GABPB1, EPM2AIP1, CTPS1, MYO18B, CLMB, PLOD1, MYO9A, MIGA1, DOCK2, MAML3, NIPSNAP2, RAD51B, IVNS1ABP, MAN1A2, CWC25, SRSF1, ABAT, PDIA3, DENND11, LYRM7, PTPN2, PIEZO1, ENTPD7, RB1CC1, UBA1, GRB2, MINK1, ACER3, ST18, KIAA1217, NSUN6, VAMP3, HSPA4L, TSNARE1, ZDHHC14, RPLP2, CDIN1, PER1, STARD3NL, HESX1, PRIM2, GPAM, KDELR1, ING5, PIK3R1, PPP1CB, TBC1D4, PRKDC, HSPBAP1, FBXO11, NF1, UHMK1, PRPF6, FIP1L1, MFAP3L, HIPK2, PDS5B, MIB1, REXO2, CINP, MED15, CARNMT1, OTUD4, FANCM, MIDEAS, RB1, ARF3, SMC6, UPK3B, AGAP1, LMAN1, FYN, ANKRD11, DIAPH1, FCHO2, VBP1, ZDHHC7, TMEM9, PLEC, ARID1A, FAR1, ATXN2, SLC25A5, AOPEP, TRIM23, ZNF512B, BTF3, CERS2, DGKG, ILF3, DENND5B, ELP4, YY1, ABTB2, NRDC, RPLP0, BICD2, CDC73, KPNA3, CSTF3, ECHDC1, ARFIP1, NCKAP1L, BNIP2, NREP, PWWP2A, DHX37, BCOR, ATP6V1A, HNRNPC, IKZF1, AKAP1, PAPOLA, ABCF2, MINDY3, VAMP8, CA8, CLIC4, SLC22A5, ZNF639, MATR3, ZNF431, PRRC2C, CHKA, ASCC3, ANAPC10, DNAJC18, HOXA10, SURF4, GALNT18, VDAC3, EPC1, ZEB2, ATP11C, RANBP9, KDM2A, GPD1L, CILK1, AGPS, CBX3, TRIO, RAB10, SFMBT2, PCBP1, NCBP1, ZNF234

Column: NIHMS1996282-supplement-7.pdf-3-CLIPseq
Genes (7): TBL1XR1, TFB1M, CTSA, ZNF3, EFR3A, JARID2, TNRC6B
